Paper: PMC7055865
Source: Rummagene, which extracts columns of genes from supplementary tables. Genes are given as human symbols even where the study used another organism, and not in the table's order.

Column: v1.xml-Table_1-HCM
Genes (5): TPM1, TNNI3, TNNT2, ACTC1, MYH7
